Source: Rummagene, which extracts columns of genes from supplementary tables. Genes are given as human symbols even where the study used another organism, and not in the table's order.

Genes (10): AQP3, EIF3K, AQP10, SLC14A1, PPIA, EMD, ABCG2, XDH, SLC22A12, SLC14A2
Column: 41598_2023_44416_MOESM1_ESM.docx-0-Gene1
Caption: RNA was extracted from **1**  Supplementary Table S1

Paper: PMC10567808
